Paper: PMC3208749
Source: Rummagene, which extracts columns of genes from supplementary tables. Genes are given as human symbols even where the study used another organism, and not in the table's order.

Column: v1.xml-Table_1-Human_genedesignation
Genes (5): DEFB1, LYZ, CAMP, DEFA1, BPIFA1
